Paper: PMC3368926
Source: Rummagene, which extracts columns of genes from supplementary tables. Genes are given as human symbols even where the study used another organism, and not in the table's order.

Column: pone.0038290.s004.xls-Feuil1-Table_S3_Cytokine_levels_in_P100_and_KEDTA_tubes_across_time_points
Caption: processing plasma samples (Figure 1). This observation was consistent for all time points analysed (**Table S3**)  Cytokine levels in P100 and K2EDTA tubes across time points. (XLS)  Click here for additional data file
Genes (12): IL5, CXCL10, IL10, IL2, IL4, IL6, CSF3, IL13, IL15, IL9, TNF, IL7

Column: pone.0038290.s005.xls-Feuil1-Table_S4_Change_in_cytokine_levels_between_time_points
Caption: statistically significant changes, while only two cytokines (IL-2 and IL-13) decreased in P100 tubes (**Table S4**)  Change in cytokine levels between time points. (XLS)  Click here for additional data file
Genes (12): TNF, IL7, CCL5, IL10, CXCL10, IL6, IL4, IL9, IL2, IL5, IL13, IL15
